Gene lists read by software from the paper's tables and supplementary files (Rummagene). Names were converted to human gene symbols, whatever the organism studied; row order is not kept.

Genes (9): POGLUT3, TSPAN16, ANXA13, CCNE1, ADCY9, MAF, CDH2, NCOA1, L3MBTL3
Column: v1.xml-Table_1-Nearest_gene

Genes (9): MDM4, ESR1, WDR43, RALY, KLF5, LGR6, TERT, FTO, ANKLE1
Column: v1.xml-Table_2-Nearest_gene

Paper: PMC5808456
